Paper: PMC13768778
Gene lists read by software from the paper's tables and supplementary files (Rummagene). Names were converted to human gene symbols, whatever the organism studied; row order is not kept.

Column: PROS-86-1604-s001.xlsx-sTable_1-sTable_1_Gene-specific_β_coefficients_of_GenProb-PCSM
Genes (10): ATM, BRCA1, BRCA2, CHEK2, MLH1, MSH2, MSH6, PALB2, PMS2, TP53
